Paper: PMC11707338
Source: Rummagene, which extracts columns of genes from supplementary tables. Genes are given as human symbols even where the study used another organism, and not in the table's order.

Column: 41598_2024_Article_83376.nxml-Table_2-Down-regulated_DEPs
Genes (10): B3GAT3, BLTP1, COQ6, ECHDC2, GPD1L, GPT2, GSTT2B, LDB3, PCK1, PECR

Column: 41598_2024_Article_83376.nxml-Table_2-Unnamed_5
Genes (10): F11, FETUB, IFI30, ISG20, OAS1, PRG4, RNASE2, SIL1, SLC15A3, TSC2

Column: 41598_2024_Article_83376.nxml-Table_3-Down-regulated_DEPs
Genes (10): AFG2B, COL5A3, EPRS1, LCN1, LRBA, RETN, S100P, SFRP2, SMCHD1, TRAPPC6A

Column: 41598_2024_Article_83376.nxml-Table_3-Unnamed_5
Genes (9): DYM, HBZ, IFIT2, JUP, LEP, MYCBP, PSIP1, SEC16A, SLC2A1

Column: 41598_2024_Article_83376.nxml-Table_4-Down-regulated_DEPs
Genes (7): APOH, C1QA, CD163, FRMPD1, HLA-DQA1, POMP, ZGRF1

Column: 41598_2024_Article_83376.nxml-Table_4-Unnamed_5
Genes (9): APOC2, BST1, F5, HBZ, LEP, RHCE, RNASEH2C, SERPINE1, SPP2
